Paper: PMC3203927
Source: Rummagene, which extracts columns of genes from supplementary tables. Genes are given as human symbols even where the study used another organism, and not in the table's order.

Column: pone.0026821.s001.docx-0-Symbol
Caption: In **Tables S1**  Significantly up-regulated genes in 3D. (DOCX)  Click here for additional data file
Genes (35): ANGPTL7, APLN, BMP1, BMP6, BMP8B, CALCA, CCK, CCL13, CCN1, CCN2, CER1, CXCL2, CXCL8, FGF5, FGF7, GHRL, GREM1, IL10, IL11, IL12B, IL18, IL1B, IL21, IL23A, IL3, IL36B, LEFTY1, LTBP3, MANF, NAMPT, PDGFB, STC1, TGFA, TNFSF10, VEGFA

Column: pone.0026821.s001.docx-1-Symbol; pone.0026821.s002.docx-0-Symbol
Caption: In **Tables S1**  Significantly up-regulated genes in 3D. (DOCX)  Click here for additional data file
Genes (64): ADM, ADM2, AIMP1, ANGPTL7, BMP5, BMP8B, C5, CCL13, CCL23, CD320, CKLF, CLEC11A, CMTM3, CMTM6, CMTM7, CXCL10, CXCL2, EGF, FAM3C, FGF11, FGF14, FGF20, FGF22, FGF5, FGF6, GAL, GDF10, GDF15, GDNF, GHRL, GMFG, IFNA14, IFNA16, IFNA17, IFNA21, IL11, IL19, IL1B, INHBE, JAG2, MANF, MDK, MIF, MYDGF, NAMPT, NPY, NUDT6, OGN, PDGFB, PDGFD, PROK1, PTN, RLN2, SEMA3C, STC1, STC2, TGFA, THPO, TNFRSF11B, TNFSF9, TXLNA, UTS2B, VEGFA, VGF
